Source: Rummagene, which extracts columns of genes from supplementary tables. Genes are given as human symbols even where the study used another organism, and not in the table's order.

Genes (21): STAT1 H1-10 SUZ12 STAT2 PDLIM5 ISL1 SPI1 IRF1 SHOX2 PAX4 BARHL1 RELA CUX1 PTPMT1 NFKB1 CHD1 MTA3 HSF1 ZMAT2 REST EZR
Column: GBB-24-e70036.nxml-TABLE_6-Transcription_factor

Genes (159): ANKRD63 MX2 DLK1 RXFP3 CHRM5 RET ATF3 MYH11 SCRT1 PPP1R15A SCN1A IER5 PTGS2 PTH2R APOLD1 NFKBIA TAC1 RBP4 C7 SYT2 ASIC4 GNAL ISG15 KCNJ4 TTR OTX2 SHOX2 FOSB IGF2 OAS1 CABP7 NDNF GADD45B OAS2 SCN1B CTSS BTG2 TIFA CXCL10 CXCL8 SCN4B JCHAIN STAC2 LHX9 CBLN4 KCNAB3 C2CD4B DDC IER2 KRT19 CHRM2 PCP4 IRF4 HYAL2 SLC5A5 GABRD RGS16 GH1 RFLNA PAX5 VAMP1 TACR3 TP53I11 COL1A1 FOS IFIT3 GSTO1 NTS ZC3H12A SELE CHRNA6 GABRQ JUN SELP LRRC32 GAL NTN1 SERPINE1 NTSR1 JUNB TNFAIP3 IFI44 IRX2 CCKAR SLC22A8 MAB21L1 HS3ST3B1 IFIT1 ADAMTS8 EGR1 KCNJ6 ZFP36 ZIC1 C2 FNDC5 CCL4 ICAM1 PRSS12 IRF1 PNPLA3 ALDH1A1 HBB DUSP2 DNTT SLC10A4 SLC13A4 SIGLEC1 CD83 DRD2 MAFF TH PLSCR5 GCH1 CCN1 NFKBIZ DLL4 CXCL2 CSRNP1 RGS1 KCNC1 HERC5 BIRC3 BATF2 DRD5 C1QL3 CCK STX11 GABRR2 CXCL9 DDX60 WNT3 GATA3 CD74 TMEM255A PCP4L1 CARTPT CFB SMIM43 CLEC2B EN1 LHX5 SIK1 ADAMTS1 RSAD2 BCL6B OLR1 CEBPD CCL2 PCSK1 KCNRG HR PAX7 EPHA8 RFLNB SCUBE1 SLC14A1 LGR5 IER3 DUSP1
Column: GBB-24-e70036-s001.docx-0-Gene_Symbol

Paper: PMC12459741
